Paper: PMC10197943
Source: Rummagene, which extracts columns of genes from supplementary tables. Genes are given as human symbols even where the study used another organism, and not in the table's order.

Column: jcav14p1216.nxml--Unnamed_0
Caption: potential prognostic impact of the clinicopathological parameters identified dMMR (HR = 0.474, P = 0.03**2**)  Univariate and multivariate Cox regression models used to analyze factors affecting overall survivalAge (years)SexMMRARID1APARP-1BRCA1ATMPrevious adjuvant chemotherapyChemotherapy regimen
Genes (5): PARP1, BRCA1, MRC1, ATM, ARID1A
